Source: Rummagene, which extracts columns of genes from supplementary tables. Genes are given as human symbols even where the study used another organism, and not in the table's order.

Genes (10): ATP5PF F3 F7 F8 F10 F9 F12 F2 F5 F11
Column: AAM-24-237.nxml-Table_4-Factor_number; AAM-24-237.nxml-Table_5-Component; AAM-24-237.nxml-Table_6-Factor_number

Paper: PMC12103110
